Paper: PMC9259030
Source: Rummagene, which extracts columns of genes from supplementary tables. Genes are given as human symbols even where the study used another organism, and not in the table's order.

Column: elife-76162-supp1.docx-8-Mutation_ID_used_for_linear_regression_analysis; elife-76162-supp1.docx-11-Site
Caption: mutations λ repeatedly evolved on its path to use OmpF (Meyer et al., 2012; **Supplementary file 1a**)  All the supplementary tables
Genes (6): BAG6, C6orf47, CLIC1, GPANK1, MSH5, PRB3
